Paper: PMC12256699
Gene lists read by software from the paper's tables and supplementary files (Rummagene). Names were converted to human gene symbols, whatever the organism studied; row order is not kept.

Column: pgpm-18-163.nxml-Table_2-Gene
Genes (6): PON1 CYP2C19 KDR CYP3A4 ABCB1 CYP1A2
